Paper: PMC4384538
Gene lists read by software from the paper's tables and supplementary files (Rummagene). Names were converted to human gene symbols, whatever the organism studied; row order is not kept.

Column: e-71-0o135.pdf-4-C3
Genes (10): BBS9, C12orf57, C4A, C5, C6, C7, C9, PLAC8, SUPT20H, TBL1XR1
